Paper: PMC11333765
Gene lists read by software from the paper's tables and supplementary files (Rummagene). Names were converted to human gene symbols, whatever the organism studied; row order is not kept.

Column: 41416_2024_2747_MOESM1_ESM.docx-0-Primer_names_a
Genes (7): CPT1A, CPT1B, CPT1C, IRF1, IRF8, MT1G, SP1
